Gene lists read by software from the paper's tables and supplementary files (Rummagene). Names were converted to human gene symbols, whatever the organism studied; row order is not kept.

Genes (6): CUL7 CYP21A2 IFNGR1 MOCS1 SCUBE3 TULP1
Column: 13039_2024_Article_688.nxml-Table_1-Monogenic_mutation

Paper: PMC11287833
